Paper: PMC9005921
Source: Rummagene, which extracts columns of genes from supplementary tables. Genes are given as human symbols even where the study used another organism, and not in the table's order.

Column: 430_2022_Article_736.nxml--Unnamed_0
Caption: In mammals, GBP genes are usually organized in tandem on the same chromosome [**1**]  General overview of GBP genes in Primates and MuroidsNew world monkeys and great apesGBP1GBP2GBP3GBP4GBP5GBP6GBP7GbpaGbpbGbpcGbpd
Genes (7): GBP4 GBP6 GBP5 GBP7 GBP2 GBP3 GBP1
